Paper: PMC1402325
Gene lists read by software from the paper's tables and supplementary files (Rummagene). Names were converted to human gene symbols, whatever the organism studied; row order is not kept.

Column: 1471-2172-7-2.nxml--Cytokine_Chemokine
Caption: ligands (i.e., lipopolysaccharide [LPS; TLR 4], lipoteichoic acid [LTA, TLR 2], poly I:C [TLR **3**)  TLR ligand-induced cytokine/chemokine production in post-pubertal mice shows sexual dimorphismIL-1αIL-1βIL-6IL-10IL-12IL-18MCP-1RANTES
Genes (5): CCL5, IL10, CCL2, IL6, IL18
